Gene lists read by software from the paper's tables and supplementary files (Rummagene). Names were converted to human gene symbols, whatever the organism studied; row order is not kept.

Genes (940): ABCB1 ABHD12 ABHD2 ABI2 ABL1 ABL2 ACACA ACADVL ACBD5 ACSL3 ACTR3B ACVR1B ADA2 ADAM17 ADAR ADGRG6 ADIPOR1 ADIPOR2 AEBP2 AEN AFAP1 AGO1 AGPAT3 AIDA AK2 AKIRIN1 AKT3 ALG8 ANGEL1 ANGEL2 ANKFY1 ANKIB1 ANKRD1 ANKRD11 ANKRD52 ANTXR1 AP1G1 AP1S2 APLP2 APP APPL1 AQP3 ARCN1 AREL1 ARFRP1 ARHGAP1 ARHGAP32 ARHGAP35 ARHGAP5 ARID3B ARL10 ARL5A ARMC8 ARPP19 ARRDC4 ASB1 ASCC3 ASPNAT ASXL2 ATG12 ATN1 ATP11B ATP13A3 ATP1B1 ATP2B1 ATP5MJ ATP6AP2 ATP9A ATRAID ATRNL1 ATXN1 ATXN2 AURKA B2M BACH1 BACH2 BAHCC1 BAZ1B BCAT1 BCAT2 BCL2L13 BDKRB2 BHLHE40 BHLHE41 BLCAP BLOC1S5 BNIP2 BNIP3L BORCS7 BRD9 BRK1 BTG3 BZW2 C19orf12 C1orf115 C1orf216 C5orf24 C6orf120 C9orf40 C9orf85 CABLES1 CACNB4 CACNG3 CALM3 CAMK2N1 CANT1 CAP2 CAPRIN1 CAPZB CARNMT1 CASK CAST CBX1 CBX2 CBX5 CCDC186 CCDC47 CCND1 CCND2 CCNG1 CCNL2 CCSER2 CCT3 CD22 CD47 CD55 CD59 CD70 CDC42 CDC42EP3 CDC42SE2 CDC5L CDH13 CDK12 CDK6 CDV3 CEMIP CENPK CENPN CEP57L1 CERS6 CFL2 CGGBP1 CHAMP1 CHD9 CHEK1 CHI3L1 CHL1 CHP1 CIAPIN1 CKAP4 CLCN4 CLCN5 CLDN1 CLIC4 CLOCK CLPX CLSTN3 CLTC CMTM4 CMTM6 CNOT6 CNOT6L CNTN2 COA5 COG8 COPA COX14 COX15 CPD CPEB3 CRCP CRIM1 CRIPT CRTAP CSNK1G2 CSNK1G3 CSRP1 CTBP1 CTNNA1 CTNND1 CTNND2 CTPS1 CTSZ CUL4A CXCL2 CYCS CYP51A1 CYRIB DAG1 DAPK3 DBNDD1 DBT DCAF7 DCP1A DCPH1 DCTD DCTN4 DDHD1 DDOST DDX19A DDX6 DEDD DEK DENND4C DENND6A DHCR24 DICER1 DIP2B DLD DMXL1 DNAJA3 DNAJB1 DNAJC10 DNAJC19 DNAJC7 DOP1A DPY19L1 DUSP16 DYRK1A DYRK2 ECEL1 EDC3 EEF2K EEIG2 EFHD1 EFNA3 EFR3A EGLN2 EGLN3 EHD2 EID2 EIF2AK2 EIF4EBP2 EIF5 EIF5A ELF1 ELF4 EMC1 EMC10 ENC1 EPB41L4B EPHA4 EREG ERGIC1 ERO1A ESF1 ESRP2 ETS1 EXOG EXTL3 EYA3 EZH1 F2R FADD FADS1 FAM107B FAM168B FAM219B FAM234B FANCL FARP1 FASN FCF1 FEM1C FGF1 FGF2 FGFR1 FGFRL1 FHIP2A FLRT2 FMNL2 FNBP1 FOXF2 FOXJ2 FOXN2 FOXN3 FRS2 FST FUBP3 FUT9 FZD7 GABARAPL1 GABPA GABPB2 GALNT3 GAPVD1 GAREM1 GARIN2 GATA3 GATAD2B GBF1 GDAP1 GFOD1 GID8 GINS4 GIT1 GJC1 GLCE GLDN GLI3 GLMP GLO1 GMEB2 GNA13 GNAS GNG12 GNG4 GOLM1 GOLM2 GOLT1B GORASP2 GOT2 GPM6A GPR107 GPX3 GRIA2 GRIN3A GUCD1 H2AX HACD2 HAUS3 HDGF HEATR3 HECTD2 HECW2 HELZ HIF1AN HMGB3 HNRNPDL HOXB3 HRK HTATIP2 HUS1 HYCC1 HYCC2 IBA57 ID4 IER2 IGF1R IGF2BP1 IGF2R IGFBP3 IGFBP5 IGIP IGSF3 IL17RD IL1A IL6ST IMPACT INO80D INPP5B IPO5 IPO8 IQGAP1 IREB2 IRS2 ISG20L2 ITCH ITGA2 ITGA6 ITGB8 ITM2B ITPRIPL2 JADE2 JRK KAT6A KCNAB1 KCNJ9 KCTD12 KCTD21 KCTD7 KCTD9 KDELR2 KDM5B KDR KIAA1191 KIAA1217 KIF1C KIF3B KIFC2 KIN KIRREL1 KIT KLF10 KLF13 KLHL24 KMT2C KMT5C KPNA1 KPNA2 KPNA6 KRAS KRIT1 KTN1 L2HGDH LANCL1 LAPTM4B LARP1B LASP1 LDLR LEPROTL1 LGR4 LHFPL2 LHPP LIN28B LINS1 LMBR1 LMNA LNPEP LONRF1 LPGAT1 LPP LRIF1 LRPAP1 LRRC41 LRRC58 LSM14A LSM4 LTN1 LUZP1 M6PR MACC1 MACIR MACROD2 MAF MAFG MAK MAML1 MAN2A1 MANEAL MAP1B MAP2 MAPRE1 MARCHF8 MBNL3 MCCC2 MDH2 MDM4 MECP2 MED13 MED17 MED21 MED22 MED4 MEF2C MEX3A MEX3C MFHAS1 MGAT2 MIDEAS MIER1 MIGA1 MKLN1 MKRN1 MORF4L1 MOSPD2 MREG MRFAP1 MRI1 MRPL30 MRPL34 MRPL40 MRPL49 MTG1 MTR MTSS1 MTUS1 MTX3 MYCT1 MYD88 MYH9 MYL6 NAA50 NAA60 NAP1L1 NAPEPLD NARS1 NAT10 NAT9 NAV2 NBEA NCAPG2 NCBP2 NCEH1 NCKIPSD NCOA3 NDUFAF4 NEBL NECTIN1 NEDD4L NEDD8 NEDD9 NEK6 NELFB NELL2 NEO1 NETO2 NF1 NFAT5 NFATC2IP NFIB NFKB1 NHLRC2 NIN NIPA1 NIPAL3 NKD1 NLGN1 NOTCH1 NPRL3 NPTX1 NR2C2 NRIP1 NT5DC1 NTRK2 NUDC NUDT16 NUFIP2 NUP155 NUP188 NUP43 NUP50 NUP58 NUS1 OGA ORMDL3 OSBP OSTM1 OTULIN OXCT1 OXR1 PAIP2B PALLD PALM2AKAP2 PANK3 PAPOLA PARD6B PARG PCDH20 PCDH9 PCDHA1 PCDHA10 PCDHA11 PCDHA12 PCDHA13 PCDHA2 PCDHA3 PCDHA4 PCDHA5 PCDHA6 PCDHA7 PCDHA8 PCDHA9 PCDHAC1 PCDHAC2 PCGF5 PCMT1 PCSK6 PDCD4 PDE3A PDE5A PDF PDK1 PDK4 PDLIM5 PDPR PDS5B PDXK PDZD8 PEAK1 PEX2 PGR PHACTR2 PHACTR4 PHC3 PHF19 PHF20L1 PHF5A PHLPP2 PIM3 PIP4K2C PITPNM2 PKD1 PLEKHB2 PLK2 PLPP3 PLSCR3 PM20D2 PMM2 POFUT1 POLQ POLR2L PPM1A PPM1L PPP1R12A PPP1R14C PPP1R3C PPP1R3D PPP2R5D PPTC7 PRDM15 PRELID3B PRICKLE1 PRKAA2 PRKACB PRKCE PRKCI PRKX PROX1 PRP4K PSMB3 PSMB5 PSMD10 PTAR1 PTBP3 PTDSS1 PTEN PTGFRN PTP4A1 PTPN1 PTPN21 PTPRJ PTPRT PTPRU PURA PURB PWWP2A PYGB RAB11A RAB11FIP5 RAB22A RAD1 RAP2A RAP2B RARB RASSF5 RAVER1 RB1 RBBP7 RBBP9 RBM23 RBM7 RBPJ RBPMS RBSN RC3H1 RC3H2 RCHY1 RCN1 RCOR1 RDH11 REPIN1 RFWD3 RGMB RGP1 RHOB RHOBTB3 RIMOC1 RMI2 RNF19A RNF44 RNMT RPL13A RPL14 RPL22 RPL23 RPL27A RPS6KB1 RPS6KC1 RREB1 RSL1D1 RTKN2 RTL10 RTN3 RUNX1 RUSF1 RWDD3 SACM1L SAE1 SAR1A SC5D SCAMP5 SCD SELENOF SELENOH SELENOW SEMA4C SEPHS1 SEPTIN6 SEPTIN8 SERINC3 SERPINB9 SERTAD2 SESTD1 SF3A3 SFRP1 SFXN1 SFXN2 SGPP1 SH3BGRL2 SH3BP5 SH3PXD2A SHLD2 SHROOM2 SIK1 SIN3B SLA SLC11A2 SLC16A3 SLC17A5 SLC23A2 SLC25A14 SLC25A24 SLC25A46 SLC25A5 SLC30A7 SLC31A2 SLC35E1 SLC38A1 SLC38A2 SLC39A11 SLC41A1 SLC44A1 SLC48A1 SLC5A3 SLC60A2 SLC6A6 SLC71A2 SLC7A1 SLC7A11 SLC7A2 SLC8A1 SLITRK1 SMAD4 SMAD5 SMARCC1 SMC4 SMG1 SMOC1 SMPD4 SNAPC3 SNRNP200 SNX16 SNX30 SOCS4 SON SORBS3 SP3 SPEN SPIN4 SPIRE1 SPRY2 SRF SRRM2 SRSF1 SRSF11 SRSF3 SRSF7 SSH2 SSR3 ST13 ST18 ST3GAL4 ST6GAL1 STARD7 STAT2 STAT3 STC2 STK35 STX17 SUCLA2 SUCO SUDS3 SULF1 SUV39H1 SYAP1 SYBU SYNJ2BP SYNPO2L SYVN1 TADA2B TAF4B TAF8 TARDBP TAX1BP1 TBC1D13 TBC1D14 TBC1D2B TCEAL1 TCEAL4 TCEAL5 TGOLN2 THBS2 THOP1 THRAP3 THY1 TIA1 TICAM2 TJP2 TLCD4-RWDD3 TMBIM6 TMED3 TMED5 TMED7 TMED7-TICAM2 TMEM109 TMEM126B TMEM181 TMEM248 TMEM25 TMEM254 TMEM263 TMEM268 TMEM33 TMEM51 TMEM64 TMTC1 TMTC4 TNFAIP1 TNFRSF10B TNKS TNPO1 TNRC6B TNS1 TOB2 TOR1B TP53RK TPT1 TRAK2 TRAP1 TRIM22 TRIM4 TRMT2A TSC1 TSLIG3A TSN TSPAN1 TTC17 TTC33 TTPAL TTYH3 TUBE1 TVP23B TXNDC15 TXNRD1 TYW3 UBAP2L UBC UBE2D2 UBE2G1 UBE2I UBE2O UBE2Q1 UBE3C UBP1 UBQLN1 UBQLN4 UBXN4 UBXN7 UFC1 UFM1 UNC119B UNC13A UNG UPF1 UQCRFS1 USO1 USP1 USP22 USP46 UTP11 UVRAG VCPKMT VDAC3 VGLL3 VHL VMA21 VMP1 VPS33B VPS39 VPS41 WAC WASF2 WASHC4 WASL WBP4 WDHD1 WDR36 WDR48 WDR77 WDR82 WEE1 XIAP XPNPEP3 XPO1 XRCC5 YAP1 YARS1 YEATS4 YIPF6 YOD1 YY1 ZBTB34 ZBTB40 ZBTB5 ZC3HAV1 ZDHHC17 ZDHHC21 ZDHHC22 ZFHX3 ZFYVE26 ZFYVE27 ZKSCAN1 ZKSCAN8 ZMYND11 ZNF106 ZNF24 ZNF25 ZNF282 ZNF322 ZNF326 ZNF343 ZNF37A ZNF451 ZNF480 ZNF512B ZNF608 ZNF618 ZNF621 ZNF664 ZNF713 ZNF714 ZNF770 ZNF780A ZNF92 ZRANB1 ZSCAN2 ZSCAN25 ZYG11B
Column: AGS3-8-639-s002.xlsx-taget_mRNAs-MiR-532-5p-target_mRNAs_from_ENCORI

Genes (315): ACKR3 ACTG2 ACY3 ADRB1 AKAP5 ALDH3B1 ANKRD16 ANKRD26 ANPEP AP4M1 APOM ARGLU1 ARL14 ARL17A ARL17B ARMC2 ART3 ASB13 ASPRV1 ATAD3A ATP13A2 AVPI1 BCAP31 BMP8B BRD9 C1GALT1C1L C1QC C1QTNF12 C4A C4B C9orf85 CAMSAP2 CAPNS2 CAPS2 CCDC183 CCDC88B CD8B CD8B2 CDRT15 CEP83 CES2 CFAP70 CHPF CHRDL2 CLDN15 CLDN16 CLDN34 CLDN9 COL18A1 COL4A2 COL6A2 CPTP CR2 CRYBG2 CSNK2A3 CTAGE15 CTAGE6 CTSD CXCL5 CYP2S1 CYSLTR2 DCHS1 DDI1 DNAJB7 DOHH DPP4 EBLN2 EBP EEA1 EFNA2 EFNB1 EIF2B5 EIF2S3B EIF5AL1 EPM2AIP1 ERBB2 ERN2 ETFRF1 FABP3 FAM133B FAM228B FAM43A FJX1 FLNC FOXC1 FOXC2 FOXE3 FOXL1 FOXO3B FRAT1 FRMD5 FSD2 GCSH GJD3 GPALPP1 GPC1 GPR153 GPR157 GPR174 GPR21 GRN GSPT2 GSTA4 GSTM1 GTF3A H3C10 H3C13 H4C9 HBB HCAR1 HMGN3 HOXD10 HOXD13 HSD3B7 HTRA3 HUS1B IER5L IFNA1 IFNA13 IFNE IFT81 IGSF9B IRAG2 IRAK1BP1 ITGB2 ITPKA ITPR2 JCHAIN JPH2 JRKL KANK2 KBTBD7 KCNQ1 KIAA2013 KIF16B KIF3A KLHDC9 KLHL21 KRABD1 KRT19 KRT80 KRTAP4-1 LFNG LIF LILRA6 LLPH LOC101929601 LOC101929627 LOC107985567 LOC112268317 LPL LRRC10B LRRC34 LUC7L3 MANEAL MBOAT7 MFAP1 MFSD6L MIS18BP1 MISP MMP11 MNS1 MPST MT-CO1 MT-CO3 MT-ND4 MTERF1 MUC17 MVD MYOM3 N4BP2L2 NANOG NEBL NEK5 NHERF1 NOTCH3 NOTUM NR4A2 OBI1 OR10A2 OR10A4 OR10AD1 OR11H12 OR2A14 OR51A4 OR52B6 OR52H1 OR52I2 OR5M11 OR6A2 P3H3 PBOV1 PCDHB11 PCDHB13 PCDHB16 PCDHB2 PCDHB3 PCDHB4 PDXP PEX39 PGBD4 PHC1 PIGP PLA2G15 PMFBP1 PNN PPIAL4A PPIAL4C PRAME PRH1-TAS2R14 PRSS22 PRXL2B PTPRD PTTG2 PURG RAB40AL RAB6D RANBP6 RGPD1 RGPD2 RNF148 ROR2 RPEL1 RTL1 RTL8B RTN4R SAFB2 SALL4 SBSPON SERPINA1 SIGLEC11 SIGLEC16 SIRT4 SLC12A9 SLC16A11 SLC16A3 SLC19A1 SLC25A1 SLC25A21 SLC35A2 SLC38A11 SLC4A2 SLC6A20 SLC6A7 SLC6A8 SLC75A1 SLCO2B1 SLIRP SMOC2 SNRNP48 SNRPB2 SOX1 SOX11 SPINK5 SPZ1 SRSF11 STK33 SUMO4 SUSD3 TAS2R13 TAS2R14 TAS2R19 TAS2R20 TAS2R30 TAS2R46 TAS2R50 TAS2R60 TCIM TCN1 TDRD3 TMEM150B TMEM17 TMEM200C TMEM67 TMPRSS3 TNIP3 TOLLIP TPSG1 TRIB3 TSTD3P UBE2NL UBQLNL UFM1 UIMC1 UPF3A UPF3B USP12 USP17L11 USP17L13 USP17L15 USP17L17 USP17L2 VCL VPS13A WDR4 WDR5B ZC3H12C ZC3H8 ZFP30 ZNF224 ZNF280D ZNF304 ZNF415 ZNF486 ZNF525 ZNF563 ZNF564 ZNF595 ZNF610 ZNF665 ZNF709 ZNF711 ZNF782 ZNF860 ZNF879
Column: AGS3-8-639-s002.xlsx-taget_mRNAs-Differentially_expressed_mRNAs_in_GSE122246

Genes (7): BRD9 C9orf85 MANEAL NEBL SLC16A3 SRSF11 UFM1
Column: AGS3-8-639-s002.xlsx-taget_mRNAs-miR-532-5p-targeting_differentially_expressed_mRNAs

Paper: PMC11216790
